Paper: PMC7670690
Source: Rummagene, which extracts columns of genes from supplementary tables. Genes are given as human symbols even where the study used another organism, and not in the table's order.

Column: 13020_2020_399_MOESM1_ESM.doc-3-Unnamed_0
Caption: Nineteen transition components of NSTC (9 prototype components and **1**)  Additional file 1: Table S1. The absorbed constituents and metabolites detected in brain. Figure S1. The absorbed constituents and metabolites detected in brain. Table S2. Test terms and scoring standards of mNSS. Table S3. Identification of phytochemical components in NSTC and absorbed components in mice tissues. Table S4. Topology characteristics of hub nodes from PPI network. Table S5. The common signaling pathways shared by 138 putative targets and differentially expressed genes at 4h, 24h, 7d after ischemic stroke
Genes (119): MMP9, SHMT1, NFKB1, ALAD, CA3, PCK1, FCER2, ADRA1D, MAPK12, CHEK1, GSTP1, GABRA1, TK1, ANG, CTSB, FOS, CCND2, MAPKAPK2, IKBKG, PLA2G2A, NR3C2, LCK, MAPK14, PLK1, ABCG2, CD40LG, SERPINC1, ATP5F1B, CASP9, ACE2, ADRB2, ESR1, HSD11B1, IL13, CDKN1A, FABP4, BCHE, IL4, DRD1, BAX, PTGS1, HGF, PPARA, MCL1, CYP2C19, EGFR, ADRB1, CASP3, INSR, AR, HSPA8, MMP1, F2, IFNGR1, CA2, NOS3, NR3C1, HSP90AA1, CD14, IGF1R, NOS2, MAPK1, NOS1, CHRM1, MMP3, DHFR, MDM2, ADRA2C, IL6, ICAM1, ALOX5AP, BCL2L1, ALOX5, PTPN1, KMT2A, RBL2, MMP8, CES1, MME, FKBP1A, CCND1, NFE2L2, ADRA2A, NQO1, NFKBIA, SRC, PGR, HMGCR, HMOX1, BCL2, GFER, VEGFA, INS, GRIA2, CA4, F7, SCN5A, JUN, ITGAL, SLC2A4, GAA, IFNGR2, CFTR, TP53, RAF1, MAPK4, CAMK1, HIF1A, AKT1, DPP4, MAPK10, ADRA1A, TNF, CYP2C9, TXNRD1, ALPI, HPRT1, PTGS2, IL2
